Paper: PMC13541404
Gene lists read by software from the paper's tables and supplementary files (Rummagene). Names were converted to human gene symbols, whatever the organism studied; row order is not kept.

Column: v1.xml-Table_1-Gene
Genes (8): HSD17B1 HSD3B1 GAPDH MUC15 LAMA1 CXCR4 CXCL12 ITGAV

Column: v1.xml-Table_4-Target_gene
Genes (5): CXCL12 LAMA1 HSD17B1 CXCR4 MUC15

Column: v1.xml-Table_5-Target_genes; v1.xml-Table_6-Target_genes
Genes (7): LAMA1 CXCL12 ITGAV MUC15 HSD17B1 HSD3B1 CXCR4
